Paper: PMC13464557
Gene lists read by software from the paper's tables and supplementary files (Rummagene). Names were converted to human gene symbols, whatever the organism studied; row order is not kept.

Column: ADVS-9999-e77068-s001.docx-0-Antibodies; ADVS-13-e77068-s001.docx-0-Antibodies
Genes (17): ABCD2 ABCD3 ACAA1 ACOX1 ACSL4 ALKBH5 CAT ELAVL1 FTO GCM1 GPX4 MAP1LC3B METTL14 MMP2 NBR1 PEX2 PEX5
